Paper: PMC6717992
Source: Rummagene, which extracts columns of genes from supplementary tables. Genes are given as human symbols even where the study used another organism, and not in the table's order.

Column: 12967_2019_Article_2023.nxml--Gene
Caption: of Annexins in different types of cancer were analyzed using the Oncomine database (Fig. **1**)  Datasets of Annexins in ovarian cancer (Oncomine)ANXA1ANXA2Ovarian mucinous adenocarcinoma (9)ANXA3Ovarian serous adenocarcinoma (43)Ovarian serous adenocarcinoma (6)Ovarian carcinoma (185)ANXA4Ovarian serous cystadenocarcinoma (586)ANXA5ANXA6Ovarian serous surface papillary carcinoma (28)ANXA7ANXA8ANXA11ANXA13
Genes (10): ANXA1 ANXA11 ANXA13 ANXA2 ANXA3 ANXA4 ANXA5 ANXA6 ANXA7 ANXA8

Column: 12967_2019_2023_MOESM1_ESM.xlsx-Sheet1-Gene; 12967_2019_2023_MOESM1_ESM.xlsx-Sheet1-Correlated_Gene
Caption: 0.30 indicated a good correlation. The results indicated a positive correlation among ANXA2 with ANXA**1**  Additional file 1. Spearman’s correlation of Annexin family members (cBioPortal)
Genes (12): ANXA1 ANXA10 ANXA11 ANXA13 ANXA2 ANXA3 ANXA4 ANXA5 ANXA6 ANXA7 ANXA8 ANXA9
